Paper: PMC7441485
Source: Rummagene, which extracts columns of genes from supplementary tables. Genes are given as human symbols even where the study used another organism, and not in the table's order.

Column: bsr-40-bsr20201727.nxml--Gene_name
Caption: nodes and 296 edges, and multiple hub genes associated with TFs are shown in **Table 4**  The transcription factors of hub genesSOX2EGR1TP63NUCKS1NANOGTFAP2CTAL1ZNF281HNF4AE2F4PPARGE2F1MYBL2TRIM28MITFFOXA2POU5F1SPI1CUX1MYBKLF4PPARDSMAD2SMAD3MTF2RCOR3STAT3SMAD4PRDM14ZNF217SUZ12CTNNB1RELAELF5RUNX2
Genes (10): CDK1, CDK6, EGR1, GAPDH, HSP90AA1, MYC, PRDM10, RUNX1, SOX2, VEGFA

Column: bsr-40-bsr20201727.nxml--TFS
Genes (35): CTNNB1, CUX1, E2F1, E2F4, EGR1, ELF5, FOXA2, HNF4A, KLF4, MITF, MTF2, MYB, MYBL2, NANOG, NUCKS1, POU5F1, PPARD, PPARG, PRDM14, RCOR3, RELA, RUNX2, SMAD2, SMAD3, SMAD4, SOX2, SPI1, STAT3, SUZ12, TAL1, TFAP2C, TP63, TRIM28, ZNF217, ZNF281
